Gene lists read by software from the paper's tables and supplementary files (Rummagene). Names were converted to human gene symbols, whatever the organism studied; row order is not kept.

Genes (8): LCP2, TSHR, NCF1, SAMHD1, CIITA, PTPN22, CD3E, MAP4K1
Column: ABR-14-137.nxml-Table_4-Gene

Genes (8): DOCK2, GNG12, TXK, STAT4, ZBP1, GNAI1, FANCD2, RASGRP2
Column: ABR-14-137.nxml-Table_4-Unnamed_2

Paper: PMC12867194
